Paper: PMC7046489
Gene lists read by software from the paper's tables and supplementary files (Rummagene). Names were converted to human gene symbols, whatever the organism studied; row order is not kept.

Column: EMS85253-supplement-Supplementary_Tables_3_4.xlsx-EDT4-Unnamed_6
Caption: not express TCR known to recognize public epitopes such as Melan-A or viral proteins (**Supplementary Table 3**)
Genes (543): ABTB1, ACAP1, ACTG1, ACTR3, ADI1, ADISSP, AGTRAP, AHNAK, AIF1, ALDH2, ALDH3B1, ANAPC11, ANAPC15, ANKRD13D, ANXA2, AP1S2, AP2S1, APLP2, APOBEC3A, APOBEC3G, APOBR, ARHGAP15, ARHGDIB, ARL6IP5, ARPC1B, ARPC2, ARRB2, ASGR1, ATG16L2, ATG3, ATOX1, ATP5F1E, ATP5MC2, ATP5ME, ATP5MF, ATP5MJ, ATP6V0B, ATP6V1F, AURKAIP1, B2M, BBLN, BID, BIN1, BLOC1S1, BLVRA, BLVRB, BNIP3L, BRI3, BST1, BST2, BTF3, BZW1, C19orf38, C5AR1, CALM1, CAMK1, CAP1, CAPG, CAPNS1, CARD16, CARD19, CARS2, CASP4, CATSPER1, CCL5, CCND3, CCNG1, CCNI, CCR7, CD14, CD164, CD2, CD247, CD27, CD300C, CD300E, CD300LF, CD33, CD36, CD3D, CD3E, CD3G, CD4, CD53, CD63, CD68, CD7, CD79A, CD79B, CDA, CEBPD, CELF2, CFD, CFP, CHCHD5, CIMAP1B, CIRBP, CLTA, CNPY3, COMMD5, COMT, COPS9, CORO1A, COTL1, COX4I1, COX5B, COX6B1, COX7B, COX8A, CPPED1, CPVL, CSF3R, CST3, CST7, CSTA, CSTB, CTDNEP1, CTSA, CTSB, CTSD, CTSH, CTSS, CTSW, CTSZ, CXCR4, CYBA, CYTIP, DDAH2, DDX5, DENND2D, DENND6B, DHRS4L2, DPM2, DUSP1, DUSP23, DYNLT1, EEF1A1, EEF1B2, EEF2, EFHD2, EIF3K, EIF3L, EIF4A2, EIF4E2, EIF4EBP1, EIF4G2, ELOB, EMP3, EVL, FAAP20, FCER1G, FCGR1A, FCGR2A, FCGRT, FCMR, FCN1, FGL2, FGR, FLNA, FMNL1, FOS, FOSB, FPR1, FTH1, FTL, FUOM, G6PD, GABARAP, GADD45GIP1, GAPDH, GCA, GIMAP5, GLIPR2, GLRX, GMFG, GNAI2, GNAS, GNB2, GNLY, GPBAR1, GPX1, GPX4, GRINA, GRK2, GRN, GSN, GSTO1, GSTP1, GYPC, GZMA, GZMM, H2AC18, H2AJ, H3-3B, HCK, HIGD2A, HINT1, HLA-A, HLA-B, HLA-DMA, HLA-DPB1, HLA-DRB1, HLA-E, HMGB1, HMGN1, HMOX2, HNRNPA1, HNRNPA2B1, HNRNPDL, HNRNPK, HNRNPR, HPS1, HSPA8, HSPD1, IER2, IFI27L2, IFI30, IFI6, IFITM3, IFNGR2, IGSF6, IL16, IL17RA, IL2RG, IL32, IL7R, IMPA2, ISG20, ITGB2, ITM2A, JAML, JOSD2, JTB, JUNB, JUND, KARS1, KIAA0319L, KIAA0930, KLF6, KXD1, LAMTOR1, LAMTOR2, LAMTOR4, LAPTM5, LAT, LCK, LDHB, LEF1, LEPROTL1, LGALS1, LGALS2, LGALS3, LGALS9, LILRA2, LILRA5, LILRB2, LILRB3, LIMD2, LITAF, LRRC25, LSM10, LST1, LTB, LY86, LYZ, MACROH2A1, MAP2K3, MAP3K3, MCUB, MIDN, MIEN1, MNDA, MPP1, MPST, MRPL23, MRPL55, MS4A6A, MSRB1, MSRB2, MT-ATP6, MT-CO2, MT-CO3, MT-ND1, MT-ND2, MT-ND3, MTDH, MTPN, MVB12A, MYC, MYL12A, MYL6, MYO9B, NAA38, NAGK, NANS, NBPF10, NCF1, NCF2, NCOR1, NDFIP1, NDUFA11, NDUFA13, NDUFA3, NDUFB10, NDUFB11, NDUFB7, NDUFS7, NDUFS8, NEDD8, NFE2, NLRP1, NOP10, NOP53, NPC2, NPM1, NQO2, NRGN, NUDT1, NUDT16, NUP214, OAZ1, OSCAR, PABPC1, PCBP1, PCNP, PDIA3, PDXK, PEBP1, PFDN5, PFN1, PGD, PGLS, PHPT1, PID1, PIK3IP1, PILRA, PLAAT4, PLAC8, PLAUR, PLBD1, PLXNB2, PNISR, PNN, POLE4, POLR2C, POLR2L, POU2F2, PPA1, PPP1R15A, PPP1R2, PRAM1, PRDX5, PRELID1, PRF1, PRKACA, PRKCD, PRR13, PSAP, PSMA7, PSMB3, PSMB4, PTAFR, PTPMT1, PTPN18, PTPN2, PTPRCAP, PTRHD1, PYCARD, RAB11FIP1, RAB24, RAB31, RAB32, RAB34, RAB5IF, RAC1, RAC2, RASSF4, RBP7, RENBP, RETN, RGS19, RGS2, RHOB, RHOG, RHOH, RILPL2, RNF130, RNF7, ROGDI, RPA2, RPL10A, RPL14, RPL17, RPL21, RPL22, RPL23A, RPL28, RPL3, RPL30, RPL31, RPL39, RPL4, RPL5, RPL7, RPL9, RPLP0, RPLP1, RPS11, RPS12, RPS13, RPS15A, RPS20, RPS23, RPS25, RPS27, RPS27A, RPS29, RPS3, RPS3A, RPS4X, RPS5, RPS6, RPS7, RPS8, RPS9, RPSA, RPSA2, RXRA, S100A10, S100A11, S100A12, S100A4, S100A6, S100A8, S100A9, SAMHD1, SARAF, SAT1, SAT2, SCAND1, SCO2, SDCBP, SELENOH, SELL, SERF2, SERP1, SERPINA1, SERPINB6, SF3B5, SH3BGRL3, SIT1, SLC11A1, SLC16A3, SLC25A5, SLC31A2, SLC7A7, SMCO4, SNCA, SNF8, SOD2, SPI1, SPOCK2, SRA1, SRP9, SRSF5, STK4, STX10, STX11, STXBP2, SULT1A1, SUPT4H1, SUSD3, SYK, TALDO1, TBC1D10C, TBXAS1, TCEA1, TCF7, TESC, TGFB1, TGFBI, THEMIS2, TIMM13, TIMM8B, TIMP1, TKT, TLE5, TMBIM6, TMEM123, TMEM147, TMEM176A, TMEM176B, TMEM205, TMEM208, TMEM219, TMEM258, TMEM91, TMSB10, TMSB4X, TNFAIP2, TNFAIP8, TNFRSF1B, TNFSF13B, TOLLIP, TPI1, TPT1, TRAF3IP3, TRAM1, TRAPPC1, TRIR, TSC22D4, TSEN34, TSPO, TSTD1, TUBA1A, TXN2, TXNIP, TYROBP, UBA52, UBC, UBXN11, UBXN4, UCP2, UQCRB, UQCRC1, VAMP5, VAMP8, VCAN, VMA21, VSIR, VSTM1, VTI1B, WASF2, WDR83OS, XBP1, YBX1, YWHAQ, ZBED11, ZFP36L2, ZNF467, ZNF524, ZNHIT1, ZYX
